Paper: PMC11045898
Source: Rummagene, which extracts columns of genes from supplementary tables. Genes are given as human symbols even where the study used another organism, and not in the table's order.

Column: fgene-15-1371872.nxml-TABLE_8-Gene
Genes (5): ARHGEF9 WWC2 FSHR GAB3 SLK
